Paper: PMC10169656
Source: Rummagene, which extracts columns of genes from supplementary tables. Genes are given as human symbols even where the study used another organism, and not in the table's order.

Column: 41375_2023_1881_MOESM4_ESM.xlsx-Sheet1-Table_S3
Caption: 4 phosphatases, 22 transcription factors and 156 other entities, in each cell line (Table **S3**)  Table S3
Genes (386): ABCF1 ACTN1 ADAM10 ADD3 AKT1S1 ANAPC1 ANP32A ANXA3 APAF1 APBB1IP APIP ARFGAP3 ARHGAP30 ARHGEF2 ARPC5 ARRB1 ARSA ATG7 ATM ATP1A3 ATR ATXN10 ATXN2 ATXN2L ATXN3 AURKA AURKB BANF1 BID BRCA1 BTF3 CACYBP CALU CAMK2G CAPN1 CAPRIN1 CARHSP1 CASP3 CASP8 CAT CBFA2T3 CBX3 CCAR2 CCNA2 CCNB1 CCT2 CD44 CDC23 CDC37 CDK1 CDK10 CDK11B CDK12 CDK18 CDK19 CDK20 CDK4 CDK6 CDK8 CELF2 CHEK1 CHEK2 CHMP2A CIT CLASP1 CLIC4 CLK2 CNBP CORO1B CPT1A CS CSDE1 CSNK1D CSNK2A2 CTPS1 CTPS2 CTSB CTSD CYP11A1 DAP3 DAPP1 DCK DDB1 DDX21 DDX5 DFFA DGKZ DHFR DHPS DLG1 DLGAP5 DNAJC5 DNAJC6 DNMT1 DNMT3A DOK3 DPF2 DPH5 DPYSL2 EDF1 EEA1 EEF1D EEF2 EEF2K EIF2B2 EIF3A EIF3E EIF3F EIF3I EIF4A1 EIF4E2 EIF4EBP1 EIF4G1 EIF4H EIF5A ELAVL1 ELF1 ELOC EPX ERGIC3 EYA3 EZH2 FASN FERMT3 FGFR3 FKBP1A FLII FLNB FLT3 FRG1 FYN G3BP1 G3BP2 GIGYF2 GLA GLO1 GLS GMPS GNAI2 GNB1 GNB2 GORASP2 GPX1 GRB2 GRK2 GRPEL1 GSK3A GSK3B GTF2B GTSE1 H1-1 H1-4 H1-5 H4C1 HASPIN HDLBP HIP1 HMGB2 HNRNPH2 HOMER3 HSP90AB1 HSPA5 HSPA9 HTRA2 ICAM1 INCENP INPP5D IRAK3 IRF2BP1 IRF2BP2 ITCH ITGA2B ITGA4 ITGAL ITGB1 ITGB2 ITGB3 ITGB7 JAK1 KAT7 KIF11 KIF13B KIF20A KIF22 KPNA2 LAMP2 LCP1 LGMN LIMA1 LMNA LNPEP LRRK1 LYN M6PR MAP2K4 MAP3K8 MAPK14 MAPK3 MARK1 MAZ MBD3 MCM2 MLH1 MRTFA MSH2 MSH6 MTOR MYC NBEAL2 NCF1 NCF4 NCSTN NEK9 NFKB1 NGLY1 NIBAN1 NIFK NME1 NOP10 NR3C1 NSF NUCKS1 NUDC NUP98 NUSAP1 OGT OPTN OXSR1 PARP1 PBK PCNA PDCD4 PDHA1 PDIA3 PDK2 PDK3 PDK4 PDPK1 PDXDC1 PECAM1 PHB1 PHF6 PHIP PIH1D1 PIK3CA PIM1 PKM PLCB2 PLEC PLEK PLK1 PLOD1 PLSCR1 PML PNKP PNPT1 POGLUT1 POLR2A POLR2E PPAT PPM1F PPP1R14B PPP5C PRIM1 PRKACA PRKAR1A PRKAR2B PRKCA PRKCD PRKD2 PRKG1 PSMB9 PSTPIP1 PTGES3 PTPN18 PTPN6 PTPRA PTPRC PTPRE PTPRJ PTS PXN QRICH1 RAD50 RALY RANBP3 RASGRP2 RBL1 RBPJ RCOR1 RCSD1 RHEB RNMT ROCK2 RPL10 RPL12 RPL13A RPL5 RPLP2 RPS19 RPS3 RPS5 RPS6 RPS6KA1 RPS6KA4 RPS6KA5 RPS6KB2 RPTOR RRM1 RRM2 RUNX1 RUNX3 S100A8 SACM1L SCYL1 SF1 SGK2 SGK3 SH3KBP1 SIPA1L1 SKP1 SLC25A4 SMAD2 SMARCC2 SNW1 SP1 SPP1 SRI SRP19 SSU72 ST13 STAG2 STAT3 STIM1 STK10 STK17B STK25 STK4 STUB1 STX4 STXBP2 SUGT1 SUN2 SYNCRIP TAGLN2 TAX1BP1 TCEA1 TFG TFRC TGM2 TLK2 TLN1 TMED5 TNFAIP8 TOP2A TOP2B TPD52 TPT1 TPX2 TRIM28 TTN TUBA1B TUBA4A TUBB TUBB6 UBASH3B UBE2I UBE2J1 UBE2O UBR2 UHRF1 USP15 USP24 UTP3 VASP VCPIP1 VIM VRK1 VRK3 WAC WDHD1 XRCC5 YBX1 YY1 ZFPM1 ZNF622
